Paper: PMC7272679
Gene lists read by software from the paper's tables and supplementary files (Rummagene). Names were converted to human gene symbols, whatever the organism studied; row order is not kept.

Column: fendo-11-00315.nxml--IGF-I_system_component
Caption: and 0.55, respectively as a result of unilateral SSC exercise (Refer to Figure 4). **Table 1**  Comparison of IGF-I system component response patterns during unilateral stretch shortening cycle exercise for blood (measured via veninpuncture) and exercised and control muscle interstitial fluid (ISF) (measured via microdialysis)Total IGF-IFree IGF-IIGFBP-1IGFBP-2IGFBP-3IGFBP-4IGFBP-5IGFBP-6
Genes (5): IGFBP6, IGFBP4, IGFBP3, IGFBP5, IGFBP1
